Paper: PMC10722391
Gene lists read by software from the paper's tables and supplementary files (Rummagene). Names were converted to human gene symbols, whatever the organism studied; row order is not kept.

Column: jamaoncol-e235424-s003.xlsx-eTable_5_GO-Unnamed_1
Genes (42): ACSL6 ACSM2A ACSM2B ADAMTS17 AMBP APOA1 APOC3 AQP6 C2orf72 CCNI2 CLDN6 COL2A1 CP DLK1 DPYSL5 FBN3 FOXO3B FZD8 GABBR2 GAD1 GALNT17 GASK1A GC GSTM1 HIF3A HRCT1 IGF2 LGR5 NCAN NTRK3 OGDHL OR2I1 PAK5 PAPPA2 PHF24 PLG POU5F1 PPP1R3G SLC7A9 SPAAR TAT VXN
